Gene lists read by software from the paper's tables and supplementary files (Rummagene). Names were converted to human gene symbols, whatever the organism studied; row order is not kept.

Genes (16): CD200 CD33 CD96 ADGRG1 DRD2 CD93 CD44 CD99 CD27 IL1RAP CD47 CD52 IL3RA CD9 CD70 CD82
Column: v1.xml-Table_2-Cell_Surface_Marker

Genes (19): IL2RA ADGRE5 IL1RAP CD200 CD82 HAVCR2 CD96 PTPRC CD33 CD99 CD27 IL3RA CD70 CLEC12A ADGRG1 CD47 CD52 CD93 CD9
Column: v1.xml-Table_2-Alias

Paper: PMC10942736
